Paper: PMC5823636
Gene lists read by software from the paper's tables and supplementary files (Rummagene). Names were converted to human gene symbols, whatever the organism studied; row order is not kept.

Column: oncotarget-09-8911-s010.xlsx-18_Clustered_genes_KEGG_all-Cluster
Caption: on r-values in different PAM50 subgroups (Figure 3D). In KEGG analysis (Supplementary Figure 3C, **Supplementary Data Set Table 3.3**)
Genes (6): BBS9 C5 C6 C7 PLAC8 SUPT20H

Column: oncotarget-09-8911-s011.xlsx-18_Clustered_genes_GO_BP_all-Cluster
Caption: A and Basal subtypes (Cluster 16) (Figure 3E). Additional GO-BP analysis (Supplementary Figure 3D, **Supplementary Data Set Table 3.4**)
Genes (8): BBS9 C4A C5 C6 C7 C9 PLAC8 SUPT20H
